Paper: PMC3396647
Gene lists read by software from the paper's tables and supplementary files (Rummagene). Names were converted to human gene symbols, whatever the organism studied; row order is not kept.

Column: pone.0040820.s003.pdf-0-Gene
Caption: were run in duplicate and representative LC-MS/MS data from three independent experiments are shown (**Table S1**)  Complete list of lipid raft-associated proteins of hASCs in the absence or presence of TGF-β1. (PDF)  Click here for additional data file
Genes (34): PLOD2 FNDC3B RPS15A HYOU1 SGPL1 LRRC15 ALG2 LEMD3 SCD SLC1A4 NECTIN2 SDC1 IDH2 FKBP9 PRKDC P4HA2 ANKLE2 RPS27L TMX1 KRT72 ATP5ME SEMA7A FADS2 ADAM12 PVR LDLR RPS15 COLGALT1 PTGS1 TGFBI COMP PKD2 RPL29 SLC27A4

Column: pone.0040820.s003.pdf-1-LAMB1
Genes (38): FN1 BET1L COL12A1 PLCE1 MCAM SPARC AP2B1 PIGK PTPRM SCAMP3 CALU OSBPL8 HDLBP AP2M1 HNRNPC FAS ATP5MK ERP29 SLC4A7 TNS2 TIMM50 ALDH1B1 SULT1C3 MIA3 HNRNPM FAM177A1 MAN1B1 VPS45 RETREG3 DERL1 PLOD1 SRPRA OSBPL5 FAT1 FZD7 GOSR2 ATP6V0A1 BPNT2

Column: pone.0040820.s003.pdf-2-THBS1
Genes (37): KIDINS220 CTNNB1 RAB22A CLPTM1 CHST14 RPL27A STX18 MBOAT7 UFL1 PTK7 UBXN4 RPL36 FIS1 LAMTOR4 P3H4 SEC63 SSR2 APOL2 DYNLL1 UGP2 RCN3 EMC1 SLC3A2 ADAM10 PXDN P4HA1 STX2 ENG CPT1A SIRPA EIF4A1 EEF1D SLC12A4 CCDC47 RPL19 NPIPB3 SLC38A10

Column: pone.0040820.s003.pdf-3-RAB31
Genes (38): SPTLC1 ACSL3 MICAL2 GNG5 MFGE8 LPGAT1 RDH11 TPM1 PPFIBP1 B2M INF2 SEC61B KTN1 VANGL1 RRBP1 GALNT2 NCLN POR CD99 BTN2A1 AP2A1 LIMA1 DYSF YIPF5 PIEZO1 EIF2S1 AP2A2 DERL2 MAN2A1 PICALM SAR1B TM9SF4 PI16 ITGA1 SLC1A5 DHCR7 GLT8D1 GOSR1

Column: pone.0040820.s003.pdf-4-P116
Genes (37): SLC25A4 CSPG4 NUCB1 TPM2 EPHB3 CDH2 LMF2 FAF2 NCSTN FAM234A NUCB2 ATP6AP2 PDIA4 PTRH2 SLC9A1 ITGA11 COMT IGF2R H2AZ2 SLC44A2 FDFT1 EMC7 H2AJ TMEM165 CTNND1 STX12 SURF4 SRPRB NPM1 SSR1 ERP44 ATP1B1 EPHA7 RPL27 ATP2A2 RPL32 COL1A2

Column: pone.0040820.s003.pdf-5-RAB21
Genes (36): RPL13 RPS13 FKBP10 MOS SLC25A5 P3H3 CFAP45 MTDH SSR4 RPL8 H2AC18 BPIFB3 SMC3 RAB6A YIF1B SLC25A6 TBL2 TOR1A CEMIP2 NOMO1 MSMO1 TPM3 HM13 NCEH1 PARVA H2BC12L RPL15 RAN STT3A MOGS TAGLN LAMTOR5 MXRA7 RPL12 STX7 NDUFS2

Column: pone.0040820.s003.pdf-6-RAC1
Genes (37): ITGB1 DMD RPSA SLC25A1 MOGS RPL18A SSR3 DHRS7B TM9SF2 PGAM1 GJA1 KDELR2 HSP90B1 CKAP4 SACM1L CANX PIGS ZDHHC5 UTRN COX5B ITGAV CD47 LAMP1 IKBIP ARF4 ELOVL1 RACK1 SERPINH1 SUN2 CTNNA1 RAP1B RAP1A ARL1 HNRNPU RAB8B GOLIM4 CALR

Column: pone.0040820.s003.pdf-7-TMEM33
Genes (35): TMX3 GLG1 GGCX IKBIP TMEM237 DBN1 GOLGA5 EMC4 AIFM1 ADPGK TPM4 PHB2 RAB2A ALG5 RPN1 TUSC3 BST1 TOMM22 PLPP6 TXNDC5 CSRP1 EEF1G TOMM70 ITGB5 TMED4 GLIPR2 ZW10 ALCAM HSPA5 GNAS ADAM17 RAB35 RAB14 MGST3 RPS23

Column: pone.0040820.s003.pdf-8-RAB8A
Genes (37): STOML2 RAB1B LRRC59 RRAS2 RAB10 ESYT1 GNA13 P4HB TOMM40 TFRC RAB11A RAB11B KIRREL1 CHCHD3 DNAJC1 COX4I1 TMEM214 MIA2 PIGT LETM1 PDIA3 DDRGK1 TUFM CAND1 CLTC UQCRFS1 MYO1C FLOT1 MYOF EBP LAMP2 SCFD1 ENPP2 NSDHL RPLP0 ATP5MF GALNT1

Column: pone.0040820.s003.pdf-9-ESYT2
Genes (36): PTPN1 EVA1B DAD1 SLC25A24 TMED9 LSS PDIA6 VAPB LAMTOR1 SEC22B BET1 RHOG IMMT CTSB RAB7A HRAS HSD17B12 RPLP0 PDCD6 PALM NSF PFN1 RPS18 PGRMC2 EMC2 LRP1 MAGT1 LPCAT1 DHCR24 ATAD3A RPS17 TAX1BP3 TPBG RPL3L PRAF2 FKBP11

Column: pone.0040820.s003.pdf-10-YWHAB
Genes (37): STT3B CNN2 FAP GANAB UQCRH GNAI3 KPNB1 CD63 GPC6 DSTN LAMTOR3 SLC75A1 RPS3 ARF6 PRDX4 RRAS KRT18 HK1 TMED7 TECR RPL23A PRDX6 P3H1 IMMT DGAT1 SEC11A FARSA SPCS2 COL6A3 SEC61A1 USO1 CACNA2D1 HACD3 NDUFV1 ATL3 HLA-B RETSAT

Column: pone.0040820.s003.pdf-11-CYB5R3
Genes (38): TMEM43 RASGRF1 TRPM4 TM9SF3 THY1 RALA ITGA2 PRKAR1A NDUFA8 NDUFB9 ABCC1 RPS2 LRRC32 LMNA DPM1 ZMPSTE24 ARL8B LRRC1 ANXA11 PRKCSH EPHX1 ATP2B1 GPX8 MYO1B IGFBP5 MBLAC2 YWHAQ GNA11 COPE CYC1 GNAI1 EFR3A GNAI2 ACTA2 PHB1 HSPA1L SNAP23 PBXIP1

Column: pone.0040820.s003.pdf-12-SGCD
Genes (37): TRAM1 SEC61G PDGFRB TMED5 ATP5PO ACTC1 TCIRG1 RCN1 BSG RPS7 ACTB SMIM15 STX4 STXBP3 GNB1 ILK EPHA2 HNRNPK CDC25A RPL24 RPL7A MGST1 RPN2 LMAN2 MLEC RPL18 PRPH SCARF2 ATP1A1 ACTG1 RPS27A BAK1 SIGMAR1 TOLLIP HSP90AB1 LEMD2 GNAQ

Column: pone.0040820.s003.pdf-13-DAG1
Genes (36): KRAS NDUFA9 ABHD12 SGCB CALD1 PRKAR2A SMPD4 TMEM179B SCCPDH PDLIM7 UBE2N CYB5B CDH11 ATP5F1B RAB5C SLC39A14 RAB32 RPL14 FKBP8 CYP51A1 MFF ATP13A1 ITGA3 MYO1D ERLIN1 MPDU1 COX5A MOXD1 PPIC ENPP1 RAB9A FAM3C S100A13 CD59 LMAN1 TOR1AIP1

Column: pone.0040820.s003.pdf-14-DCBLD2
Genes (37): MT-CO2 HSPA1A CCT3 ARPC2 DDOST ASPH PLXNB2 HP1BP3 CAVIN3 FASN DDAH2 NAPA SQSTM1 YWHAG RPL5 CTSA H3-3A SLC12A2 KRT7 PPIB PON2 ERO1A CISD2 EMD PANX1 ITM2B SPNS1 COPG1 RPS10 APMAP IDH1 OSTC ANXA6 LMNB1 SKP1 FLNA CISD1

Column: pone.0040820.s003.pdf-15-CALM1
Genes (38): TAPBP EEF1A1 ARL6IP6 ATP2B4 EPB41L2 BASP1 HNRNPF ADGRL2 HLA-C VDAC1 NNMT GNB4 RPS6 NDUFS8 GNB2 TMEM87A VDAC3 ATP5PD TMED2 RTN4 NDUFA12 HMOX2 CDC50A VIM ANO6 SDF4 NDUFA13 ACTR1A CD276 PGRMC1 PEX14 TRPV2 RPS20 RER1 HMOX1 ATP5F1A NRAS RPL28

Column: pone.0040820.s003.pdf-16-PLEKHO2
Genes (38): RPL23 PPP1R12A MTCH1 VDAC2 RPL13A USE1 TMED10 RAB5B NPTN STIM1 PLXND1 FLOT2 ANXA2 ARL6IP1 TMEM87B HACL2 SCRIB RAB5A RPS9 FARP1 GDI2 RPL6 S100A11 IPO7 BAG2 HSP90AA1 CD44 MYH9 BSG PI4K2A RPL4 SLC25A3 VAPA STING1 VAMP3 TMPO CLMP MEAK7

Column: pone.0040820.s003.pdf-17-CD9
Genes (36): SFPQ ACTN1 AHNAK RHOA NDUFA3 ICAM1 HSPB1 MYDGF KRT19 SCARB2 FNDC1 RPLP2 MMP2 NPR2 ITGA4 SFXN3 MTX1 NOTCH2 RAB34 RAB18 TMED5 CDC42 SFXN1 VKORC1L1 BAX UGGT1 VKORC1 HAS1 ATP1B3 CAVIN1 SEPTIN9 PSMD6 SYPL1 SEL1L CYFIP1 RPL17

Column: pone.0040820.s003.pdf-18-FSCN1
Genes (35): SEC23A FERMT2 TIMM29 MRC2 TPP1 RPL22 MARCKS TAP2 ATP5PB YIF1A LMNB2 HLA-B ATP5MG S100A16 H1-5 PSMD11 VASN ITGA5 EPB41L1 UQCRQ RPS24 RAB13 UQCRC1 SEPTIN11 PLXNA1 SPCS3 BGN RPS4X SQOR ANXA4 PTPRD NNT NDUFS1 SLC30A9 RP2

Column: pone.0040820.s003.pdf-19-MYH10
Genes (37): YWHAE HSPA8 RPS11 RECK NDUFB5 COA3 DYNC1H1 ARF5 RPS16 CPNE2 RPL7 RDX HLA-A MCFD2 CCT5 BCAP31 ANO10 COX6C H1-2 ANXA4 PCDHGA4 FAM162A EZR ACTN4 RPL10 HLA-B CYB5A ALPL PRKCA NME2 ERLIN2 CDH13 GCN1 PNPLA6 ALDH3A2 LANCL1 ARPC3

Column: pone.0040820.s003.pdf-20-ANPEP
Genes (35): RPL21 RALB STOM RAP2C PDGFRA CAPZA1 H4C1 UQCRC2 MMP14 ACLY TMEM161A CORO1B CAP1 EGFR NAP1L1 FLNC RPS8 LDHA BCL2L13 TLN1 PLEC DDR2 YWHAZ RAP2B PALLD MFN2 CNTNAP1 RARS1 MCU COL6A1 HLA-A TMED1 MYL12A WDR1 CAPZA2

Column: pone.0040820.s003.pdf-21-MYADM
Genes (36): PON2 SNTB2 EEF2 PRDX1 PDCD6IP TUBB6 S100A6 EPB41L3 TMEM119 PPP2R1A VCL ATP5F1C EHD1 ERGIC1 MAP4 HSPA9 HLA-A DAB2 ANXA1 VAT1 TMOD3 VCP PCYOX1 S100A10 RPL38 TMEM109 RAP2A UBA1 EHD2 CHMP6 NRP1 CAV2 RASEF SEPTIN7 SGCE PPIA

Column: pone.0040820.s003.pdf-22-COPB1
Genes (36): PHGDH MVP ARF1 EIF5A TTN CNP MSN IFITM1 TUBB2A NT5E FLNB KIF5B RNH1 CCT6A LRPAP1 TUBB NARS1 TMEM138 TUBA1B PKM GSTP1 JAZF1 GGT5 MX2 TUBB3 PARK7 GNG12 CORO1C ATP6V0D1 KRT8 TUBB4B VASP SLC25A12 PTGIS RFTN1 ACTR3

Column: pone.0040820.s003.pdf-23-LGALS1
Genes (36): CFL1 AKR1A1 SLC25A11 ATP11C IQGAP1 MYL6 ALDOA TAGLN2 CAV1 TUBA1A CD109 ARL6IP5 GPD2 CD81 PROCR ENDOD1 ANXA5 KRT10 ISLR MIF KRT2 PLIN3 RANBP1 SEC31A CAPN1 KCTD12 RPS5 MAVS AHNAK2 ENO1 CTTN ARF3 HSPA4 TUBA1C FTL VTA1

Column: pone.0040820.s003.pdf-24-GAPDH
Genes (36): TMTC3 PLPP3 CLIC1 CCT2 FTL COPB2 TIAM1 KRT1 CYB5R1 DCTN2 TNS1 KRT5 MAPK4 KANK2 AGK LDHB FAM114A1 SLC39A7 PSMD12 KHDRBS1 KDM5B CAPNS1 MAPK1 ABCC4 CAPN5 MME TAP1 KRT14 CCT8 GFPT2 IPO9 IPO5 PTGFRN GPI ARPC1B COPA

Column: pone.0040820.s003.pdf-25-KRT9
Genes (38): CYP1B1 PGK1 ACE ARHGDIA STAT1 CAMK2D KRT6C ZC3H18 CSE1L JAK1 LGALS3 ABCA8 TKT SPTAN1 SYNE3 TMEM14C PFKP G6PD CAMK2A PLS3 CAMK2B MAP1B RAI14 GSN CRMP1 CAPN2 DPP4 SPTBN1 TPI1 ALB LASP1 KRT6B MDH2 CRYAB PTGFRN DCTN1 SLC27A3 ADD3

Column: pone.0040820.s003.pdf-26-AKAP12
Genes (5): SUN1 TRMT2B UGDH KRT16 HSPB6

Column: pone.0040820.s006.pdf-0-Gene
Caption: of the lipid raft proteome of hASCs were previously reported as lipid raft-associated proteins (**Table S4**)  Comparison of lipid raft proteome of hASCs with a database for lipid raft porteins (Zhang, T. et al. (2010) J. Mol. Biol., 402: 761–773). (PDF)  Click here for additional data file
Genes (52): FAS RRAS PDGFRB FLNA RHOG ITGA3 KIDINS220 ALCAM ITGB1 PKD2 ADAM17 ACTB FLOT1 CALR ATP2B1 PALM ADAM10 ATP1A1 CACNA2D1 CD63 ATP1B1 DYSF ARF6 CTNNB1 DHCR24 GNAS GNAQ CD59 LRP1 ITGA2 SNAP23 CD99 STX4 SDC1 GNAI2 ADAM12 GNB1 NCSTN DAG1 BSG HRAS CANX THY1 HK1 RAP1A CTSB TFRC ITGAV PHB1 LDLR GNA11 CD47

Column: pone.0040820.s006.pdf-1-ANXA6
Genes (54): CAV2 RPL29 CDC42 MARCKS CD81 TNS1 ANXA2 RAP2A SLC27A4 NRAS VCL HSPA9 RAB5A SGPL1 TMED2 CAPN2 RFTN1 CAPN1 IQGAP1 FLOT2 CAV1 AP2M1 PTPRM BSG ICAM1 NRP1 LGALS1 PVR RHOA VDAC1 PTGIS STIM1 VAMP3 ITGA5 ARF1 MSN CALM1 CAPNS1 SEMA7A STOM MMP2 SLC1A4 EGFR CD9 CD44 PRKCA RP2 ATP2B4 ACE RAB18 RTN4 PDGFRA LRRC15 NECTIN2

Column: pone.0040820.s006.pdf-3-ITGB5
Genes (54): VAPB PON2 RAB11B PGRMC2 RASGRF1 PANX1 KIRREL1 PRKAR2A ATP5F1B TM9SF3 SGCB GNAI3 TRPM4 TOLLIP ITM2B RAB32 RRAS2 PLXNB2 PDIA3 SIGMAR1 CDH11 HSPA5 PPIB GPC6 LRRC32 MYO1B STOML2 SLC39A14 BST1 MYO1C SMPD4 SGCD DCBLD2 EEF1G ERLIN1 RALA LAMP2 LETM1 DPM1 HLA-B EPHA2 CYB5R3 FAP KRAS TPBG ENPP2 SCFD1 CALD1 ENPP1 ABCC1 CLTC RAB8A GNA13 GNAI1

Column: pone.0040820.s006.pdf-5-TMED1
Genes (42): PROCR ANXA5 HSPA4 ARL6IP5 CNTNAP1 TLN1 MME FLNB TAP1 SPTAN1 SGCE EPB41L3 CD109 ISLR LRPAP1 CLIC1 ANXA1 SLC39A7 ADD3 PLPP3 DDR2 NT5E AKR1A1 ARF3 KRT1 EHD2 ARPC1B CFL1 ENO1 EHD1 AKAP12 DPP4 ABCC4 CNP SPTBN1 IFITM1 S100A10 HLA-A PON2 CTTN TIAM1 MAP1B
